Paper: PMC6874907
Source: Rummagene, which extracts columns of genes from supplementary tables. Genes are given as human symbols even where the study used another organism, and not in the table's order.

Column: v1.xml-Table_1-Cytidine_deaminase_enzyme
Genes (6): APOBEC3F, APOBEC3H, APOBEC3C, APOBEC3B, APOBEC3D, APOBEC3G
